Source: Rummagene, which extracts columns of genes from supplementary tables. Genes are given as human symbols even where the study used another organism, and not in the table's order.

Genes (900): DNER, IRX1, EXOC4, DNAH1, ZNF462, NRSN1, PHF21A, MKI67, PAX6, SYT4, CALCOCO1, EMP1, CTR9, FOXO1, SORL1, DSP, L3MBTL1, AGPAT4, BHLHE40, AP3B1, KRT36, FAAH, MAML2, ZNF385D, ARFGAP2, FOXB2, STAT2, EDN1, OGFRL1, LHX9, FUT8, DMRTC2, AGA, ASIC5, MTMR6, EFNA5, TFCP2L1, GASK1B, NUBPL, DNAJB2, SMIM21, PCDH1, TAFA4, FSHB, ST6GAL2, TCF4, EIF4E3, NABP1, WASL, TMEM33, NAV2, RPLP1, KIDINS220, PDS5B, KCNU1, DRD1, TCF7L2, COL19A1, BICD2, PPP4R2, DNAJC5, HSF5, HNRNPK, AHR, OPN1SW, SERP2, DEPDC4, WAC, ANTXR2, RPL38, GALNT1, SOX9, MINDY3, SLC25A26, METAP1D, DKK3, AMBP, KIF4B, RANBP1, IL36RN, R3HDM1, CTNND2, CYP11A1, KATNBL1, AMHR2, FEZF1, SESN3, PCDHGA9, PRDM14, GJA10, KIF13B, DDX60L, KIF2B, DNAH11, SEC23A, PCMTD1, COL9A3, CHODL, EBF3, BUD13, THRB, DDX18, TBC1D4, SNX10, LYST, PLXNC1, ATP6V0A2, FBXL4, NPIPB5, PLXNA2, SLC30A8, EBF1, ATF7IP, UBE2V2, PPP1R13B, LRRC3B, SH3RF1, HOXC8, GABRB2, MBL2, MYLK4, FOXF2, MYH4, POU4F1, GALR1, ISX, ALOX15, DNAJC11, PSAT1, ZNF804B, IKZF1, NAA15, NEDD4L, CRB1, ELF2, CLIC5, PPARGC1A, PRRT4, KCNH8, SLC26A7, AKR1B10, PPARG, SLC16A6, ANXA2, HERPUD1, HERC3, ENDOU, ADARB1, LANCL1, ZNF703, STK33, SATB1, SAP130, TMEM198, IDH1, CPN2, GRM7, HOXD10, MPP7, SPECC1, KRT35, SLC7A11, SVIL, KDM4C, ITGB1, DDX10, MN1, TFAP2A, UCK2, MB, KLHL10, CTAGE6, TNS1, CCL1, GCC1, TRIM32, SPTBN1, PNPLA6, NEDD1, IL20RB, MICAL3, CDCA7, SMOC1, CTIF, GJA3, LMBRD1, MARCO, MAF, NRCAM, CFHR5, GPHN, KIF14, CADM1, VEZT, MYH6, ADGRG5, PAX2, DNAJB8, PTPRQ, LHX2, AQR, SMUG1, TPK1, FAM174A, RBMS3, LRBA, GUCY1A1, TRAPPC10, PRDM1, PRKDC, LRRTM1, AXIN2, HCRTR2, RARS2, RBM26, USP38, CDH11, HSPA6, FMNL2, PCNX2, TANC2, MAFB, CHST8, EN1, GPR39, S100A1, NPIPB4, DEFB112, ACSL1, MKX, KIF5B, NKX2-2, APCDD1L, DUSP16, OR51C1, PGM2L1, ARHGAP15, ENTPD6, RBM43, NCKAP5, FBXW7, PLPP3, HELZ, UNC80, FAM20A, PABPC3, BICDL1, GRIN2A, FKBP1C, MYCN, SPAG6, SNX18, NFIA, PFKP, TBC1D7, SDHAF4, HELZ2, RALYL, BDH1, EFCAB10, INHBB, RABAC1, ATG101, DRD2, EIF3H, WIPI1, NUP160, LLGL2, CCL2, FRY, PLSCR3, DHX35, YTHDF3, KLRD1, EPC1, SP3, KHDC1, COL9A1, SNX19, PCDHGB1, DRGX, DCLRE1C, TBC1D5, BEND7, NTF3, TMEM100, TMED7-TICAM2, PAXIP1, NOCT, GJB4, INSC, EPHB3, DCDC1, PBX3, AGAP3, ECEL1, ANXA10, NCAN, SPATA31D1, CEP83, ST18, MSI2, PIK3C3, SPRED2, NPAS3, CD83, EFNA1, MR1, CREB1, PAPOLG, STAG1, SMC2, CLCN3, TOP2B, SUDS3, KLF6, HIF1AN, ARPP21, PAX8, CHD1, ALK, SLC17A9, CACNA1C, PRIM1, IGFBP7, PRDM9, OTUD4, XKR4, ZEB1, MAP3K7, ZNF503, CPE, OSGEPL1, FGF1, OR51D1, FGL2, ESRRG, NXPE2, C10orf105, ZDHHC21, SLC39A11, CLCN7, DHX15, CPAP, NEO1, ARRB1, ARF5, DAOA, UGT2A2, PALLD, KIAA1217, COMMD10, ABHD17A, SULF1, ADGRB3, CBLN2, DYRK4, ADARB2, RERE, OR2A1, INIP, FOXP2, ZNF438, PDGFC, HMGB4, GYPC, STK32A, NFIB, EEF1A1, AGBL4, CELF2, TEX29, PEX2, TMEM178A, NDFIP2, CNTN4, ACADSB, TFAP2D, CD276, COG4, SCN9A, CHCHD6, TENM3, SNX25, NYNRIN, BNC2, MAP3K9, IZUMO3, CEP112, MBNL2, SPOP, CACNA1G, SUV39H2, HAND2, SND1, SPINK5, LYN, ZMYM1, CASS4, SKAP2, NAT9, SLC30A10, TOM1L2, STXBP6, KMT5B, RARB, DNAJC15, ACTR3, MPRIP, TRPV5, BTBD9, OR52E4, ZNF541, KCNMB2, ACTL7B, BTG1, PNPLA1, BEND5, PRKCA, RRAGC, VAV3, SYCE1L, HRH4, NPEPL1, PXMP2, NR1D2, PARP8, OR2F1, PRDM2, OTOP2, TMEM178B, FIGN, CADPS, TLL1, ZNF778, TOX3, CCDC77, ANO7, CPED1, DCT, CRYGA, SELENOK, ARL5B, GRIA2, KIN, ERLIN1, XPO4, MARCHF6, HNF1B, CDH26, RAB35, KRTDAP, LRRC4, IRAG1, AOX1, BCAT1, MMS22L, EXOC2, PAPPA, MAP2, CHPF2, NLRP1, HTR3B, ERC1, GRIK3, SYNRG, NR5A2, RIT2, ARMC1, PAPOLA, TOP1, ING2, ACADVL, CDKL4, MAP3K5, CCDC182, PTER, MBD5, AGMO, CAVIN1, ZNF407, INO80D, IVL, FAM110B, HCN1, HECTD1, TRPM7, MYH3, PNN, MDGA1, OLA1, DMRTA2, MANEA, PCTP, SGSM2, RGS9, MTFR1, MZT1, AGAP1, TBC1D31, MEIS1, NUP153, UBR3, RNF220, NECAB1, ADIPOR2, NANS, TGFB1, EPC2, ANGPT1, C1QL3, ATXN2L, ACYP2, H2BC1, TNFSF11, MEIG1, KIAA0513, TBX18, CSPP1, DCTD, ARRDC4, ZNF25, GBX2, GAP43, ZBTB16, NUMBL, ARHGAP12, LYZL1, CACNB2, MED13L, KCNA5, GOLGA6A, ZYX, TTN, STOML3, ICOS, TNFAIP3, KIRREL3, ZBTB20, CACNG5, CIRSR, SDK2, TOX, SLC45A2, TFAP2E, NPVF, CPVL, SRGAP2, CALCRL, CMTM4, PELI2, FBXL2, CBR4, SMAD2, FOXB1, HS3ST3A1, GSG1, CCNYL1, NTN1, PRKCE, RAB21, TFDP2, MYH1, CELF4, PAWR, EPHA8, TRPA1, SLC9A3, FLI1, ERGIC3, STT3B, DCLK3, EBAG9, SLC15A5, SLC45A1, CBLB, CSGALNACT1, AATF, PRPF18, RFC4, KCTD3, PTGR3, BRD4, SOX1, CHGA, RNH1, CCNT2, CELF6, SOX14, GOLGA3, XKR9, ATP2B2, SPACA3, ATP7B, NECTIN1, KDM5B, CUL4A, MACF1, RAD51B, ASTN2, MRPL37, CLXN, HPSE2, FZD2, MYH2, CXXC4, POFUT3, ATP13A5, SHISA6, PLCB1, PRSS1, CLASP1, DPH6, HEBP2, ANXA7, TENM4, PLXNA4, C8A, SH3BP5, UBE2E3, SHOX2, FGF6, TMEM26, PTPRF, MYH7, LRRC32, AMD1, LMO4, RIMS1, CAMK1D, C11orf87, ARHGEF40, RBM4, NNT, TLE6, IRX5, MIMS1, RHEB, SCG5, TMEM94, MAP3K13, ADAMTS8, TUT7, AUTS2, BAMBI, S100B, PTPN5, H3-3B, SUMO2, SNRNP40, GLRA3, FGGY, KRT4, SPATA19, FTO, XIRP2, U2AF1, HLA-C, HTR3A, CHD9, SCN2A, MAP2K6, GXYLT1, FGF14, EDIL3, RUNX1T1, NLN, TTI1, NFASC, POU5F2, DYNLRB2, IGSF9B, KCNQ5, MLPH, OLFM4, KLF12, TXNL1, GALNT7, PIK3R1, AP5M1, RALB, GAS7, RELL2, RNGTT, STX8, GFRA2, GRIN2B, EPHA6, NAV3, CLSTN2, ATPSCKMT, CSTF2T, LRP2, LEP, DHX29, GPAM, SMC1B, HOXB4, INSRR, OPCML, PARD3B, MMAA, ULK2, ATP8A2, TARS3, CHST9, AQP12A, RPP38, EVL, SKAP1, EOMES, VIPR2, SCUBE1, SETD2, MARCHF8, TNPO3, BBX, MAP3K12, KLF7, OR52W1, KCNH5, CASP2, RGL4, DVL2, MRPS30, BMP6, MRM1, EML6, GRB14, FARP2, PRPSAP2, FARS2, PSMB11, NOL11, ANKRD12, TRIQK, SSBP4, ONECUT1, PPP1R37, MGMT, ST3GAL4, ZC3H3, SKOR2, CDNF, SPCS3, CAMTA1, ITPRIP, RBM27, GMDS, ZNF507, ADAD2, YBX3, UTP18, CDCA3, STAT5B, FBXO11, ZBTB7C, PCCA, PTPN4, NUP58, SMAP1, BLID, POU4F2, NUF2, ACOT11, TAOK3, KIF26B, INSIG2, ALOX5AP, MYT1L, CHD7, OR4D9, CA10, UBAP2L, THOC3, OTUD1, PAX3, EDEM1, TRABD2B, IRX3, RSU1, TNS2, SEC24D, SPOCK3, SLCO3A1, ENOX1, DACH1, ZSCAN20, CREB5, C1D, SPRING1, MKNK1, BMP7, ABCC4, SOS1, ERCC5, ERCC3, FAM234B, RPS6KB1, PLCL2, PREX1, ETV6, BCL11A, TMTC4, TENM2, SRPRA, CDK14, DENND1B, PRLHR, CRPPA, MTUS2, CRY1, PTDSS2, ASPM, KIF5C, RERGL, KHSRP, ARB2A, CCNJ, RBMS2, PPP1R9B, LARGE1, CLYBL, RPAP3, TRAPPC11, TGFBR2, HMG20A, GALNT18, SRCIN1, ABCA5, PCDHB13, GRTP1, RBM12B, MACROH2A1, RC3H1, RPL23, ZFP36L1, ADAM29, B9D1, CRYAA, KCNQ3, USP48, NFATC1, POLR1F, PEX5, THSD4, CDH2, MYO18B, ASIC2, DNAH10, PCP4, MYH13, HS6ST1, OR6S1, OMA1, KSR2, KLF5, TPBG, SCARA3, IQGAP3, TMEM131, MBTD1, GPC6, USP39, MAP2K4, RPS24, PLET1, RIOK1, PHLDA1, MON2, SEMA3A, BNIP2, TMEM38B, RANBP2, NTM, NCAM1, TIAM2, SBSN, NAA11, SPNS2, CLDN22, KCNB2, FOXD2, IFT54, SETBP1, LAMA5, SCAF11, BHLHE22, IFT122, ZFHX3, ZNF618, PTPRT, ISM1, TNNI3K, LRPPRC, VTI1A, DIP2A, INPP5A, SFMBT2, MED30
Column: NIHMS951957-supplement-2.xls-Dolphin-Gene2

Genes (1254): EZH2, EGR4, EFEMP1, DQX1, MEIS1, DCN, XKR4, KCNJ9, STXBP6, DDIT4, NDFIP1, ISM1, ITGB6, THAP5, CDH11, SNX19, TRIML1, THRAP3, CENPW, NELFCD, SPATA6, MAPKBP1, PHAF1, FTO, SMYD2, MSR1, BMP2, PARD3, IZUMO4, ITIH2, AXIN2, NR4A2, HIVEP1, EPB41L5, NDEL1, IL1R2, ANKH, CKB, NOL4, TLE4, SUZ12, ZMIZ1, CNTNAP2, PAPOLG, CGNL1, PCSK2, MTERF4, EIF4G1, SOX2, WASF2, CD47, RALGAPA2, ZNF667, IL12B, PSIP1, CRNKL1, PRELID2, MBIP, CDH5, ETS1, ELAVL2, KCNAB1, ADGRL4, WFIKKN2, EEF2KMT, ASB10, GATM, PTX3, ENPP2, EPHA4, GPD2, GOT2, ISLR, CRADD, SEL1L, FAM174C, BCL11B, PREX2, SHTN1, MTFP1, SORCS3, PYGO1, ZEB2, WDR33, TSHZ3, SENP8, NRG3, CCDC88A, PIGH, ZYX, PCCA, SP5, DTHD1, DZIP3, TCAIM, HAND2, WWOX, GP5, PTOV1, RPE, P2RY1, EIF2A, HCN1, CSMD1, GAP43, DLC1, MBD2, ACAT1, ADGRA3, PPIF, DERL3, BACH2, GGH, PTPRG, SGCZ, FILIP1L, ETAA1, RELT, NRP1, ZMYM1, ADCY7, TAGLN, COX5A, NUDT12, HTR7, RTN4, ARPP19, IRX3, LHCGR, RETREG1, METRN, PTMS, ITGA9, DRD2, KYNU, SFRP2, TAB2, EN1, SPDYA, IFT80, CHCHD7, SEMA4C, DOCK1, KLF4, ASIC2, TBXAS1, UTP18, MRPS9, SHC4, SUCLG2, CTSC, SLC16A7, ARHGAP32, H2BC17, EFCAB8, MYH15, KHDC1, F13B, CCPG1, LDLRAD2, RYR1, BCL11A, DHX30, VPS8, ATP13A4, PEX2, IMMP2L, PDLIM3, MTNR1A, KCNK2, TLR2, CLUH, MSRA, BCL2, LRRC4, FOXO3, CYP7B1, PUM3, SNX22, RAB27B, SOX13, SDR16C5, STOX2, NBEA, EPB41L3, POT1, DUT, DPP10, NDUFAF5, PCDHA4, NIT2, NOCT, BEND5, ZNF148, SHISA3, EPHB3, SALL3, PARD3B, LIPC, CTSO, CBLN1, SYNE2, ADNP, INSC, SND1, ZNF518B, LRP12, FOCAD, FOXB1, PRPF40A, METTL21C, LDLRAD4, FANCL, HOXD1, CREBBP, ATP5MC2, ARL9, ACOT2, IRF5, NCAM1, PODXL, DUSP26, TFAP2B, ASH1L, ZFHX4, PSMD6, DNM2, ELAC2, AUTS2, UGGT1, POU3F3, SPATA31D1, CDK6, WASF1, IKZF2, GALNT17, XYLT1, HSD3B7, PTN, FAM3D, HIC1, ETV5, ARID1B, REL, ZFP90, S1PR4, STT3B, ITGBL1, TP53BP1, CHRNA1, ADAMTS16, DAB1, NDUFB4, NOSTRIN, FEM1B, CDIPT, SMIM21, NNMT, RBFOX2, SLC12A8, AHDC1, JAK2, GFRA1, DIS3L, SNX25, BTBD9, PAFAH1B1, KDR, PEX11B, WWTR1, TLK1, FOXK1, QTRT2, RUNX1T1, NTM, CCSER2, METAP1D, MORC1, NUP35, KCNJ2, CCDC39, MGAT4C, EPHB1, KLHL14, RFX7, CELF4, MAB21L1, ADSL, ST8SIA2, NFU1, UVRAG, PLPP6, SORD, DBX1, KRT4, TRIM59, SERPINB8, LAT2, ZFHX2, PAX1, GRIK2, ACY3, PCDH18, DMRTA1, SCML4, MAPKAP1, ATP11B, P3H2, RFNG, C2CD4A, NKX2-4, PRICKLE1, MTMR11, CITED2, SEPTIN8, TOX, VSTM2B, CAMK1G, TMPRSS9, SPRY2, GSDMC, CSPP1, BRD2, RBMS1, FOXP1, FEZF2, MED12L, HDAC9, STK17B, LRRCC1, DOCK3, HTR3A, NELL2, USP34, STXBP5L, DYRK1B, ANGPTL4, THOC7, RAB33B, CNOT7, CAAP1, TG, MGMT, CNNM4, PITX2, SP3, TBC1D14, PIK3CB, RD3, TMEM53, TLX1, EEF1E1, COL8A1, SORCS1, TRHDE, LRRC24, LZTS1, GART, CXADR, USF3, EXOG, WDR82, LMO4, ABHD10, MACIR, FRMD5, EDNRB, TYRP1, TPM1, FZD9, BCL6, IZUMO3, TFB1M, SPAG6, EXT1, ADGRB3, UBE2Q1, CLSTN2, NEDD4, COL10A1, GOLGA7B, NR4A3, TRA2B, CNTN3, TENM3, MGST2, HCAR2, SLC7A11, GPR161, TUBGCP4, ARHGEF26, DMAC1, MGA, B3GNT2, MAFB, RFX3, LYPLAL1, NDUFS4, KCNA5, ZIC1, PEX13, ST18, RORA, SH3GL2, ESRRG, FADS3, TRPS1, EPHA3, MYEF2, PRL, CREB1, ITGA6, SPHKAP, ATAD2B, GADL1, CYP26B1, ADAD1, MARCHF8, WTIP, MXI1, MSI2, MAPK8IP2, REV1, CELF5, DCUN1D1, SPRY1, RASA2, TMTC2, RBL2, PRSS27, FN1, HDAC4, BBS2, LSM6, LXN, TOM1L1, NTF3, TCF21, GRIA2, ZNF503, NPS, MED30, TOP1, KCNIP4, ZNF521, PARP12, RAB3GAP2, YTHDF3, VILL, RUNX1, BAHD1, DUSP29, RDH10, DCTD, GK5, APH1B, LCLAT1, NDUFB2, NEB, OBI1, PCDHB1, ONECUT1, HIPK2, BICDL1, SLC30A10, UCMA, ZPLD1, AFAP1, NFIL3, BNIP2, NCAM2, TRMT5, EHHADH, TSN, RHOT2, POU3F1, DPP4, DAP, MTUS1, TMCC2, RASEF, PAPPA2, PNLIPRP3, TASP1, MFAP1, RPS27A, DNAJB8, SMARCAD1, KAT6B, ID4, IGF2BP2, NCAPG, HMGB4, BARX1, MRPL39, RNF139, CPEB2, NMB, ADAM22, HOXD4, FDFT1, PKHD1, ARID1A, YWHAE, SESN3, NRXN3, LRFN5, DACH1, VRK2, ZNF76, KLHL1, MAML3, MITF, SPOPL, IPO5, NNAT, TMPRSS15, BOK, SCN10A, TTC9B, REXO2, PHIP, SLC14A2, FZD7, IRX6, TNR, CCT6B, EDNRA, SLTM, SSR3, RBPMS, COXFA4L3, REG3G, SMUG1, SEMA6A, PRELID3A, ATE1, RTP2, BMP3, ATP5PO, CNNM1, GALK1, FRG1, MTIF2, CD37, FBXW8, CLDN1, ST3GAL4, CCDC12, PRKCQ, FOXO1, DHX36, ZNF445, ARID3A, TMEM132E, PPP1CA, MME, LUM, LRRC18, XPNPEP1, LBR, MYOC, POU2F2, TRIM7, RET, BLZF1, DPH6, WASF3, TDRD3, PELI2, GRM8, C15orf61, ACVR2A, LHFPL6, TSC22D2, LOXHD1, SLC25A52, NKX6-1, TMEM131, TMEM54, LMO1, SLC9A2, QKI, SRR, ALCAM, EMX2, NTRK3, MNT, DMRT3, CACNA2D1, ATP13A5, SLC1A1, SEMA3C, TLE1, IGFBP4, RHBDL3, HOXD10, SIRPG, LSM14A, RAB11FIP2, TOMM6, GAS2L2, FOXA2, NNT, B3GALT1, TRIB1, NR3C2, AGO2, BBX, SLC25A29, DNAJB6, THRB, SKOR1, SLC35B3, PRSS55, TNRC6A, GYG1, CD34, KRR1, PDZD8, NRF1, VRK1, VEPH1, TWIST1, ASTN1, MPDZ, LRP1B, FOXL2, AP2M1, SQOR, FGF7, DYNLRB2, LRRC4C, PROM2, SF3A2, EEF1A1, PHACTR1, LSAMP, GMNC, MCMBP, TMEM39B, SLC35A5, SHC3, ZFPM2, MEGF11, CTNNA2, TNFAIP8, MIMS1, TMEM26, TP63, MED13L, LHFPL4, TWSG1, PEPD, IQCJ-SCHIP1, HNRNPA3, UBL3, DNAJC15, DOK5, FLRT3, SLC16A6, LHX1, RNPEPL1, CNOT4, RNF149, TMEM79, VLDLR, CLEC2L, CFAP418, MAB21L2, COL28A1, ZBTB20, NR2F2, MBD1, PPP2R3A, RPS29, P2RY13, WIPI2, ARAP3, SLC35F4, MPZL1, PLSCR1, XRN2, METTL21A, SOX14, CCNL1, PKN1, SMO, CDH6, PPP2R5A, ZNF12, APOLD1, DUOX2, ANP32A, SIX5, SNX16, STX1A, KLF9, RPRD1B, LRPPRC, FBN1, ARFGEF1, RHOBTB1, SLC22A5, PLCH1, BOD1L1, SLC22A13, NR3C1, ATP8B4, SNRPE, TFCP2L1, ANXA1, CDH12, NXPH1, GOLIM4, SRCAP, GORAB, RAG2, MYT1, CTBP2, EBF1, SEBOX, TBC1D5, NOVA1, LRGUK, OXGR1, HOXA11, CAPN13, RARB, CNTLN, SRRM2, PGPEP1L, ZDHHC23, GCG, GALNT7, TOR2A, AGTR1, TPRG1, ASXL3, LRP1, SEMA4A, STARD13, KLHL40, IGFBP7, APP, PLXDC2, KCNG1, VCL, SLC25A4, TMCO5A, KEAP1, ROPN1L, DHX35, GATA3, OTX1, IRX5, CYP2A13, NSG2, SEC16B, GALNT5, TMTC4, ANKK1, FXR1, TTC14, DIO2, GMDS, PCARE, CHST9, HABP2, PABPC4L, ATXN1, PCM1, PRCP, NEK7, NEBL, TIPARP, MLH1, HSPH1, BARD1, CNMD, MST1R, CHD9, SLC35F5, ARPP21, CPA1, ATP10B, FBXO33, PITRM1, WDR26, UNC5D, TAF4, BCL2L11, FTCD, TIMM23B, TPBG, EHBP1, DNAJC11, CA10, PMCH, RBFOX1, SETD7, HDDC2, GPC5, THBS1, ZEB1, CTDSPL2, ZBTB7B, FIGN, KLF5, IRF2, TPGS2, PTPRD, TKTL2, FOXC1, NXPH2, RBM33, PPARGC1A, MANF, CHADL, MAP3K7, GPR45, ZNF653, EDIL3, BRAF, DCC, DSCAML1, PLEKHG6, TIAL1, NOX3, LRTM1, SHH, TOX3, CYP46A1, ZNF843, MLN, SIX3, FLVCR1, RGS18, DLX1, PPP4R3B, CADM1, LRIG1, ANXA2, FAM8A1, PDHA2, SP9, LRP3, ARHGAP5, CDH4, RASGRP1, KCNJ3, ELMOD2, POU2F1, MAN2C1, PCDH7, PXYLP1, PAX2, EBF3, PKN2, HSF5, ZNF507, MCTP2, DYNC1I1, MCF2L2, FBXL22, PACC1, TRIQK, NAV3, KCNMA1, NSMAF, ERCC5, PID1, SOX21, CHD6, DLX2, ZC3H14, P2RY12, LAX1, KCTD12, BOC, ZAP70, PTPRM, PON1, NMUR2, ACTN4, ATG10, KCTD3, FGF10, WDFY4, DRD3, SLC25A13, NUBP2, TMEM258, MDFIC, SMARCA2, DCT, PIK3C3, RGS7BP, EIF3J, CDC37L1, ZFAT, DNAJC19, VWA5B1, KL, SIM1, MOCS1, AMIGO2, AUH, TARS1, ARGLU1, CCNH, NXPE2, ITM2C, PDCD6IP, DLD, TMEM114, TIGIT, CLYBL, SNTN, CNTN5, MGAM2, SOBP, NEK2, SVOPL, CCN2, MAPK8, KIF2A, PTPRT, PLXNA2, TMEM260, ZIC5, KCNK15, QTMAN, SLC15A5, STAC3, ASXL1, DNM3, AKTIP, LEO1, TSSK1B, ALKAL1, PTPRS, WNT5A, TCF7L1, ZFP64, ALDH1A2, ZNF212, KIF5C, ADAMTS9, HHAT, ARID5B, CLNK, GSX1, DPPA4, OLFM4, STXBP5, TRPC1, EIF4A2, GADD45A, UGGT2, NRP2, MBNL2, SLC1A5, AMER2, DIAPH3, NTMT1, SMYD3, KATNA1, NBAS, TAS2R1, LYPD1, DSC3, ENDOU, PNPT1, PPP1R3B, FLRT2, ZNF75A, SPRED2, TAGLN3, NOBOX, VPS13A, ACTR3, RNF7, SCYL1, GUF1, NTNG1, PAM, RPS16, RFC3, PKDCC, MLF1, GPC6, CCL2, ITPR1, NECTIN3, CD96, SLC4A10, DCLK3, TCF4, GPX4, SGCG, HOXB1, FSHR, AKT3, SOD1, BSN, DYNC1I2, LYSMD4, ICA1, PDXDC1, TBX2, TSHZ2, ATP5MC3, REEP3, SNED1, VNN1, LINGO3, PCDHGC5, SKAP2, PRDM12, TMEM128, PROX1, PIGC, TOMM70, OPCML, MEIS2, ZNF770, DDX18, KATNAL1, STAC, MKI67, STX18, CA13, ZC3H12C, ARHGAP15, CPQ, AKR1E2, UBP1, PCSK5, FHIT, HMGCS1, CLINT1, SCYL3, AP4E1, WSCD1, EML6, DMBX1, KDM1A, BHLHE22, RIT1, ABCC3, SEMA5A, ABCG8, C3orf80, TNRC6B, PAPOLB, PSAT1, ZBTB16, ACTBL2, TSPAN3, KIRREL3, SCHIP1, FAM241A, CTDSP2, MSX1, LRRFIP2, BRINP3, CPLX2, RBM7, POFUT3, CDCA7, MRPS22, DOK1, SLC28A2, PGM5, STIM2, ZNF615, NDUFV1, RGMB, ASPH, CNIH4, EIF3D, PLET1, RAB28, FRY, GATB, FOXN3, C8B, CPS1, PFKP, SLC4A3, FAIM, LARGE1, TPPP2, SLC24A5, TAFA1, KPNA4, NRG1, GCFC2, KDM4C, GMPPA, ZNF574, PPP2R1B, SPTB, IL17RD, ADGRL2, HDC, SRI, NR1I2, FANK1, DSC2, GALNTL6, MKRN3, SRCIN1, EGLN3, USH2A, LRMDA, TLX3, CYLD, RPRM, AURKB, CHN2, ASAH1, ZNF217, SRRM4, NGFR, IGSF11, PRICKLE2, KCNH7, MLANA, HS6ST3, CELF3, ST8SIA3, RPA3, UNC13C, SMIM23, SUPV3L1, PPP1R15B, RASGEF1B, CYB5D1, KIF20B, CLVS1, KPNA2, RRP15, C17orf78, PRKD1, MARK3, SNAPC3, CUL1, SALL1, TRAF3, CLEC19A, NVL, DCBLD2, ADGRG1, IHH, PUS10, PDE4B, TMEM17, DSEL, LRRTM1, COG6, ZNF703, RBM8A, RNF216, CHD8, TNP1, COX6C, L3MBTL3, GOPC, ZSCAN30, OIP5, CHAC1, RAB12, CNTNAP5, CDKN2B, CSE1L, EIF5B, NCF1, TUSC3, PSMD14, TMEM200B, AGA, JAG1, SOX4, DRGX, DPY19L1, CELF2, ALPP, DLGAP1, RPL38, TMEM182, DNAAF4, POLR2M, SPRED1, KCTD16, LAMC2, LRP2BP, DDI1, SLC15A1, TRIM42, RIMS1, DIAPH1, WNT11, KHDRBS1, LPP, FANCF, NDUFB9, CBLB, C1D, NDST2, PCMTD1, CLEC3A, CHAC2, ZNF827, CDH22, CPA5, INSIG2, NRXN1, CRTAM, BMAL1, GLCCI1, PLXNC1, PRUNE2, VAX1, SERTAD2, ADPGK, RRBP1, SGSM3, ZNF526, PINX1, SEPTIN11, CCNB2, CFAP20, KCNJ16, TRIB2, PTS, CUX2, TREH, OTOL1, SEMA6D, CDH8, GBE1, GGACT, FBXL7, NARS2, DLL4, TENM2, EXOSC8, CHSY3, ZDHHC24, ZNF536, ZSWIM7, PDGFRL
Column: NIHMS951957-supplement-2.xls-Elephant-Gene1

Genes (1049): NOMO2, BCL11A, KRT79, TNS1, BNC2, INSL6, PRSS48, TNKS, CLDN23, TAFA1, GLIS3, HRH4, BTG1, CD247, PHLPP1, LDLRAD4, LATS1, FGF9, TCF12, ARMC1, COMMD7, HIPK2, TMEM17, PHF2, TMEM131, INSM1, CRK, GRIA1, LSM7, LRIG3, OAZ1, NRG1, HINT1, MYH10, NPAT, ARFGEF2, RSRC1, KAT6B, ZBTB18, ASCC1, RUSC1, SFT2D3, KIF2B, AQP9, RAB33B, GNA15, FAHD2B, M1AP, ARHGEF17, RNASE13, THAP12, PSAT1, PAPOLA, HTR3B, THRB, FGF5, MFSD1, GFRA2, SPTBN1, RORA, PLCL2, FHIT, ORC4, HNRNPD, NPR3, LPGAT1, KPNA4, KCTD5, DNER, RNF145, GAP43, SOX2, RFX7, ASPM, TOB1, SFMBT2, MCM10, L3MBTL2, TCF4, SNRPE, FOXA2, GATA2, SMG5, SP3, DACH1, SETD3, LBH, RANBP6, DCTD, TP53BP1, IL20RB, QTMAN, SND1, TNFRSF11B, HHATL, SERP1, EPM2AIP1, H3C12, GRAMD1C, DCHS2, MGST2, DNAH14, GABRB2, PDIA4, DNAJC19, CD40, PPP1CB, RBM33, PEX5L, CLIC6, PHETA1, TRANK1, GSK3B, MLH1, RRAGC, HIF1AN, PTPRN2, SYT17, RPRM, NUBPL, CLASP2, NALF1, GPATCH2, RAB11FIP2, ICOS, DSC1, GGACT, ETV5, ADARB2, SUDS3, LEUTX, EIF4H, GRM4, POU3F3, SLC26A7, EXOC6B, AP3D1, MAP4, PTK2, CRTAC1, SLC25A4, HOXD11, IL12A, CEP164, AAGAB, ADGRG5, PARP12, VPS26A, DAG1, HELT, PNPT1, ASIC2, MAP4K1, ATP8B4, MARK3, ZNF80, NHLRC3, PARD3, TMEM26, UBE3D, KCNA1, EIF4E3, WIPI1, FOXB2, TMX3, ARHGAP26, ADAMTS9, THOC3, COMMD1, THUMPD3, SNX25, KHDRBS1, ALCAM, NOVA1, NCKAP5, ARL15, EMX2, NCOR1, NXPE2, CCNL1, SETD2, FEZF2, ABHD11, CEP41, UVRAG, RNF19B, CD47, RBBP6, CYP19A1, POU4F1, GPR3, GOLGA4, CSNK2A2, CACNG2, ANKH, FIGN, GPR180, FBN1, EPC2, RXFP2, PLK2, BSX, SEC11A, GRB14, SBNO2, SFPQ, ZBTB38, FGF7, CHP1, MEIS1, FUBP3, SLC12A1, ZNF614, LCORL, CTDSPL, TDRD3, ANO2, SIDT2, RBMS1, GNAS, DIO2, KIRREL3, CALCOCO1, GATM, RPS24, TMPRSS5, NTMT2, TNN, SETD1A, DPH6, TASP1, WDR26, LMBRD1, LAMB1, EPHA1, XRN1, SGSM2, SENP2, ATP8A1, TEAD1, SHOX2, PRL, HGD, LPIN1, AUTS2, LHX9, IGSF10, PRLHR, TMEM200C, ZC3H11A, PPP4R3B, POLR2M, MEIS2, DMRT1, SETBP1, SEMA6D, SNTN, FANCL, DDX18, ZNF445, URI1, DCAF6, SANBR, CORO2B, ADGRA3, SLC10A2, GPC6, GTF2E1, R3HDM2, PIK3CB, HDAC3, ZSWIM8, XIRP2, ADRA1B, FAAH, TBR1, AK3, HS3ST3A1, GPR6, CA8, LEPR, TMEM161B, OGFOD1, TCF7L2, HACD4, CDH26, GNPDA2, PACC1, SMARCA2, TSPYL4, TBX20, CHURC1, XKR6, MMAA, ENPP6, GSK3A, SLC35B3, PPP2R5A, KATNAL1, PAX3, AP5Z1, OSTF1, DEDD2, GMPS, TRAPPC8, ASTN1, MGA, VSTM4, DIAPH1, RGMA, ARID5B, CCL2, TRIM24, SCAF4, GCNT1, SLC7A11, LRRTM1, MAPRE1, KCNV2, CHST8, RNF32, PAX1, TPP2, PPARGC1A, PSMD2, CDH11, VNN2, CLDN16, DPPA2, MYO3B, THAP3, MTSS1, SLC1A1, HHIPL1, TMEM117, CPA4, USH2A, NHEJ1, STRA8, BCAS1, SNX1, ALOX5, VAX1, RTN4, CLNK, NEIL1, USP6NL, LUZP1, SCN11A, TRPM3, ASAH1, SNX4, DCT, SIRPA, IRX3, COPB2, CA10, TLE1, DMPK, RBFOX1, KCNK2, RFC3, ZNF282, LYPLAL1, TUSC3, LCLAT1, HGF, SOX4, DCP2, CCDC88A, UNC13C, SPEG, CDH5, C11orf87, ISLR2, ABLIM2, NFIB, CCT6B, COG6, NCLN, PLCH1, ATP6V1F, RELL2, TOX, MAGI1, GPS1, AGAP4, ARFGEF1, ITSN1, FBXL7, RB1CC1, RBM48, SCN5A, RIMS4, MAP4K4, SIDT1, TMEM131L, HTATIP2, KTN1, SAMD3, TENM3, MTO1, CYRIB, EML6, ARPP21, TEAD2, PIBF1, KL, ZEB2, SPATA31D1, DNM3, RPS28, CNTLN, FBRS, POU4F2, MEGF11, FGF14, DOCK9, CCDC39, UNC80, CACNA1G, ZFP64, APOL3, MAFB, ITPRIP, ZNF583, GFM1, TFEC, ATP2B4, XRN2, CSPP1, FAT1, NSMCE4A, TGFB1I1, MAP3K20, PTPRG, PID1, NSG1, RAB8B, FOXL2, OXGR1, MSR1, DCBLD2, MAP3K7, GLCCI1, SSR3, KCTD15, KCMF1, ALK, ATPSCKMT, CAB39, FBXL2, EPHB2, MALRD1, ISM1, GIN1, PKHD1, E2F5, BMI1, BCAS4, TTC8, ST18, HMGB1, OR2V2, MAML3, EIF5B, METAP1D, SHROOM1, C10orf90, MKI67, EPHA4, NOL4, CDKAL1, BCAS3, TSC22D2, CNOT11, MON1A, PPP1R9A, EFCAB11, ZBTB20, SNX19, MRPS9, TENM4, SPG11, DOCK1, SYT14, ZFAND3, RPS6KA1, IARS2, CIRSR, REL, BARX2, RAP2A, SLC9A4, CEP128, RAB35, ZNF423, SMNDC1, EDN1, SYK, TIPARP, CDH4, STARD13, SORD, DUT, RASL10B, SPSB4, HSPG2, MSRA, QTRT2, OSBPL10, PDE4A, PROX1, CHD9, RBM12B, TWIST1, GFRA1, BCO2, TOX4, KDM7A, CADPS, LRMDA, PCDHAC2, AFG1L, PELI2, DGAT2, HS6ST1, USP3, PHLDA1, AFG2B, KLF6, TAFA4, TENT4B, NKX2-2, SATB1, KLF12, EIF3H, NOX3, NR4A2, ASCC3, EN2, PTPRM, MECOM, ACTR3, PHLDB2, UQCRFS1, MIMS1, NAA15, ATOH1, FOXB1, ARHGAP22, ICE2, SEL1L2, SGCZ, ATRNL1, TWIST2, C2CD4A, CALN1, FGF18, ARHGAP15, RASA2, MTUS1, SORBS2, NDFIP2, ELF2, RAPGEF3, CDK8, UBA2, EDRF1, FOXC1, E2F7, STAU2, STT3B, TMEM132E, LYAR, ALG9, TNRC6B, ATP23, KIF20B, DCUN1D1, IFT57, TAF2, KCNU1, PTP4A2, RPS27A, ROR2, NECTIN3, PIGC, ABCC4, PRTG, RFX3, SNED1, CBX5, EIF5, AGBL4, TBXAS1, ZNF2, SPATA19, PARD3B, SPATA17, PSIP1, IRAK1BP1, ARHGEF26, BPTF, USP34, DYNC1I1, TUBGCP4, NSMCE2, DCTN6, EHBP1, THSD4, STRA6, AP3M1, ST3GAL4, STUB1, KHDRBS3, NCAM1, SEZ6L2, CCDC80, NIM1K, CHD7, BUD13, SLC10A7, BRINP2, TMEM88, FGL1, CTNND2, OGFRL1, KIFAP3, RARB, CDK15, DIAPH3, TGM2, STEAP4, SLC30A10, SH2D3C, TMEM252, NDUFB2, MITF, TRMT11, LPP, PHF20L1, CAPN12, PTPN4, INO80, LRP1B, TSHZ2, TATDN1, SMPD3, NNMT, IQCJ-SCHIP1, ESRRG, DYNC2H1, CLDN22, LRP12, MZT1, PLA2G2C, BAZ1B, CLYBL, THAP4, ADAMTS20, RCOR1, DCST2, VAMP4, DMRTA1, TMCO5A, FSCN1, CDH2, ARMH4, DNAAF4, PDS5B, VPS8, GOT1, SLC17A6, GPR171, KDM4B, MEDAG, SPACA3, P3H2, ZBTB14, PLXNA2, KIT, SSBP2, COPS2, ANAPC1, EHHADH, DTNA, GOSR1, NBEA, VAV3, TMOD3, MGMT, LRRN3, HLA-DOA, DGKI, LRFN2, RBL2, TIGIT, PCLO, IRX5, ACVR2B, ATP11B, PRKN, RBM8A, ADAM12, CREB1, TMEM167A, SPICE1, CTDSPL2, BLTP1, MRM1, ADCY10, HNMT, HOXD4, CTSB, PLET1, KIN, PDGFC, PLEKHH1, HS3ST1, FGF10, PIK3C2B, FXR1, OMA1, DLX2, DTL, EYA4, THBS1, CYP2B6, SCML4, CCNP, P2RY12, SLC25A12, ZIC4, EPHB3, IGF1R, PTGER1, TRMT9B, MYRF, TPRG1, CLDN1, KLF7, RABL2A, KLHL14, MAF, ELOB, AFTPH, MTIF2, PBX3, RANBP17, SHROOM3, RNF220, ZIC5, BMS1, ADCY9, ABCA12, CNTNAP4, MAP2K6, PYGO1, CPEB2, SALL1, NKX2-4, ZDHHC23, LMNA, ZNF503, FOXP2, MARCHF1, LSAMP, PSME4, CPEB4, CTNNA2, STX18, RHOT1, PAPPA2, NMNAT2, GABPB1, RAB27B, MME, RPGRIP1L, ZNF263, CREB5, GASK1B, GAPVD1, SETD4, BCL6, MRPS30, FGF20, ATP13A4, LRPPRC, PENK, EPHB1, SEC63, UBE3C, SYNPR, RFC4, KIAA0232, NKX2-1, ITGB4, NMNAT3, SPRED2, TRIQK, PCCA, NKAIN3, DHX15, EPB41, MNS1, YY1, USP49, ABCG8, RNF111, TBC1D10C, ARHGAP23, EN1, CYLD, DCLK1, TATDN3, DEGS1, FSHR, TMEM242, SLC4A10, LRRC18, SLC25A26, SLC35H1, DDX6, CERS6, CADM1, SDK2, TPD52L1, HS6ST3, AATF, RPS23, USP25, CDC50B, PAPOLG, KCNMA1, LRRC4, EFEMP1, EML5, PFN2, RPS6KC1, KISS1R, OPCML, OXSR1, CENPF, NOCT, CEP44, NALCN, TXNL1, DCBLD1, CEP83, TESC, AFF3, ARK2C, OLA1, PRICKLE2, SEC61B, SLC24A5, KCNQ5, GDF6, ZIC1, RAP2B, RNF144B, NGDN, BOD1L1, UST, SOCS2, ZIC2, GALNT13, MINDY2, ATP13A3, DSTN, SPSB3, CPA3, PLEKHG2, SLCO3A1, UBE2H, VPS13B, ZAP70, NUDT8, PLXNA4, PNKP, MAP2K5, EXOC4, PTPN14, RIF1, NPAS3, ENAH, BHLHE22, MARCHF6, CACNA2D3, NIT2, TRIM69, CIP2A, MAGEL2, ZSCAN20, EBF1, PCM1, ATXN7, CTC1, TANK, TNFSF11, TLN2, HECW2, PTPA, GMDS, ONECUT1, SDC2, PDK4, KCTD3, DOT1L, IRF1, ANKRD12, CCDC181, OTUD7B, ETAA1, PSTPIP1, CNIH4, INPP5F, GALNT14, OSTN, SLC30A1, MTX2, CHRD, SPIRE1, TPH2, MYZAP, TSHZ1, LTBP3, ZNF217, TOX3, DHX35, LAMA1, RETNLB, INSIG2, CAP2, SNX10, ALDH3B2, FRMD5, KLHL6, WFIKKN1, CD9, RP1, ZNF24, ITGA6, PCDH8, SLC7A10, MEF2A, ESR2, FOXO1, TFAP2B, LMO4, MRTFA, KAZALD1, ADK, NFATC2, C1GALT1, REV1, DMRT2, AAK1, CHN1, BLCAP, NUDT12, HAT1, ZMIZ1, SLC28A2, SRI, ZNF148, GTF2I, CLASP1, FHOD3, CEP112, TSHZ3, SUPT20H, IGF1, ACTL7B, VAT1L, PEX2, DMAC1, BNIP2, ZNF536, DIS3L2, DAB1, MOXD1, NLRP1, RAB11A, MAP7D1, MGAM, DERA, DONSON, CLSTN2, SPATC1L, SARM1, GMPR, CAMK1G, CYYR1, TBC1D23, SPRY4, APOL5, CAMKMT, FTO, ZBTB16, COL8A1, RSL24D1, IGSF8, DOCK3, XPO1, RPA3, DEF8, BRAF, SRP72, TPK1, LRBA, KCNAB1, PLAG1, GRM5, NTM, ENOX1, DGKG, SLC30A8, OTOR, GPD2, VRK2, HTRA2, RBAK, TAS2R1, MREG, MAB21L1, VEPH1, TGFB2, FAP, MTMR7, RALYL, GPR176, PAFAH1B1, SDK1, RTKN2, HIC1, DCLK2, POU2F2, RBM26, BBX, TCAIM, CLEC2L, PCOLCE2, RPAP3, ERC2, ITGA11, IZUMO3, C3orf38
Column: NIHMS951957-supplement-2.xls-Elephant-Gene2

Paper: PMC6294302 (part 3 of 5)
